Paper: PMC9154322
Gene lists read by software from the paper's tables and supplementary files (Rummagene). Names were converted to human gene symbols, whatever the organism studied; row order is not kept.

Column: mfac024.nxml--Gene
Caption: Thirteen genes/proteins were identified in both WES and iTRAQ data, including TTN, LAMA**5**  Potential copper responsive proteins in WES and iTRAQ dataAP1S1ABCA12ATOX1ATP11AATP6AP1ATP7ACCSCeruloplasminCLC7COMMD6COMMD9COX1COX11COX17COX2DMT1GRX1P2RX4SCO1SCO2SLC12A2SLC22A18SLC25A20SLC31A1 (CTR1)SLC31A2 (CTR2)SLC33A1SLC38A1SLC39A5SLC7A2SOD1STEAP
Genes (13): CDC27 DYNC2H1 FBLIM1 FDXR LAMA5 MRTFB NLRP13 NOP53 PIH1D1 PISD PLEKHA7 PRSS1 TTN

Column: mfac024.nxml--Potential_copper_responsive_proteins
Genes (27): ABCA12 AP1S1 ATOX1 ATP11A ATP6AP1 ATP7A CCS CLCN7 COMMD6 COMMD9 COX11 COX17 GLRX MT-CO1 MT-CO2 P2RX4 SCO1 SCO2 SLC12A2 SLC25A20 SLC33A1 SLC38A1 SLC39A5 SLC67A1 SLC7A2 SOD1 STEAP1
